Paper: PMC12167923
Source: Rummagene, which extracts columns of genes from supplementary tables. Genes are given as human symbols even where the study used another organism, and not in the table's order.

Column: PSP4-14-1018-s006.pdf-2-Group
Genes (6): C5, C7, C6, C2, C4A, C3
